Paper: PMC8164750
Gene lists read by software from the paper's tables and supplementary files (Rummagene). Names were converted to human gene symbols, whatever the organism studied; row order is not kept.

Column: 12885_2021_8370_MOESM10_ESM.xlsx-Sheet1-Unnamed_13
Caption: of the mutations with functional annotations and pathogenicity scores is shown in (Supplementary Tables **7**)  Additional file 10: Supplemental Table 7. Single Nucleotide Variants (SNV) Analysis - SNUC samples
Genes (92): CYP2A7 SSNA1 SNX29 ALK ALOX15 ZNF544 LOXL4 ERICH1 HINFP MUC3A NAF1 MUC4 CHKA CALCOCO2 ALDH1L1 SLC17A8 KRTAP4-12 TAS2R16 MUC16 LILRB1 PCDHB15 CDH2 CR1 TARDBP MAST2 OR2T34 ANAPC7 ABCA10 COPS5 DCAF8L1 NBPF3 CDC27 NAXD CTNND2 TCHHL1 ZNF329 SLC25A24 WHRN SLC4A5 CACNA1E ANKRD11 IDH2 HPS1 NAPB OR2T3 BBS9 RUBCN ITK TP53 ZC2HC1A EFHD1 CHFR USP17L12 CFAP46 PSMD3 RASSF7 TPH1 CSH2 MAGEL2 USP17L3 GRM2 WDR33 MYADM PIK3CG DNAH14 RYR1 NSUN5 ITPRID1 ABCB7 RBM6 WDR27 MT-CYB PAX9 SPATA17 MDH1B MID1 SHISA9 CYTIP ARCN1 METTL15 BTNL3 KRT36 ZNF57 BBC3 HYDIN PLXNB2 TBC1D3G USB1 SMARCAL1 TNXB PABPC3 OR5W2

Column: 12885_2021_8370_MOESM15_ESM.xlsx-Sheet1-Unnamed_118
Caption: nucleotide variants, of which 182 were categorized as missense, frameshift or stopgains (Supplemental Table **12**)  Additional file 15: Supplemental Table 12. Single Nucleotide Variant (SNV) Annotations
Genes (719): MFN2 GFM1 CC2D2A VCL OPA3 HAL POLE CETP CAMTA1 LMAN1 BMPR1B AGTR1 NPC1 PPARG LRP2 FANCA CPT2 PHOX2B PDHX PRAMEF1 MMP13 BBS7 ITGA7 ATRX RAG1 ODAPH INPP5E ZFYVE27 SLMAP NLRP7 AGXT SPEG SLC2A9 ATP13A5 POLR1D CPS1 CRYAA FABP2 CHAT PDE4DIP GJB2 MTHFR BDP1 SLC19A1 LMBR1 TF IDH3B LAMA3 ABCB11 KRT4 ROBO2 CALCR CACNA1S CBLIF BMPR2 MMP8 B3GLCT RD3 IRF6 SIK1 TBC1D24 ANO10 SAG USH2A ARHGEF6 RPSA SPG7 CCDC50 RNF43 KMT2C GYS2 SMC3 GHSR SLC5A1 VHL TGFB1 LRRK2 TGIF1 TPSB2 TBX19 ACTN2 XIAP KCNQ4 ATP1A2 HLCS TBC1D4 SPATA16 PDE6B FGA DLL3 DTNA RIPK4 NLRP3 RAD51C TAT MED17 CFAP410 SLC4A4 PCDH15 GRIN2A KRT12 PLCE1 FOXN1 CDH23 NEBL CDH15 KCNJ11 IL4R FTCD TNFRSF11A MASTL WDR62 ADAMTSL4 NEXN GCKR ADAR CYP1B1 FOXP1 CD40 KLK4 DHCR24 TOR1AIP1 GPC6 PDE6C PMM2 COL5A1 EGFR COG6 ENTREP1 STAT4 OPTN LPIN1 PNPLA3 LRBA NQO1 SLC4A11 ATP6V1B1 KRT83 SUOX ORC4 SLC25A15 PHYH SLC27A5 TMPRSS5 DLD SCN5A RFX5 F13B POLG2 ILK CSF3R SMC1A PTCH1 CARD9 FGFR2 NEK1 PKLR DNAH12 ASPM HNF1A FRG2B A2ML1 CAT HYDIN SEC23B VDR CBLB TSC2 ASXL1 OPHN1 GLB1 ARHGAP31 NLRP12 TSEN54 IRS2 PHKB ACADSB SLC2A1 KANSL1 COG5 AFG2A ALDOB DMP1 RAX ADK WNT5A KLF11 KRT75 HADH ABHD12 DIAPH3 KIF5A EIF2B4 ADH1C ALDH4A1 ZAP70 RPL10 FANCF ALAD HYCC1 ILDR1 KLHL40 ITGB2 PIGN CYP2B6 TH TPCN2 SLCO1B3 SEMA4A ACAD9 JMJD1C PRF1 ALDH18A1 IL10RB LRP5 GPX1 SARS2 SLC39A13 FLT3 SLC26A5 COL1A2 MMP2 TCN2 ZGRF1 NEUROG3 TNFSF11 PMS1 BRIP1 KIF5C FBXO7 ACVR2B CEP78 GNPAT COL9A3 POLR3B OTOF GATA2 AURKA SUCLG2 PFKM PTPRC CHI3L1 TSPAN12 FAM20C TK2 TMEM231 COL6A2 TUBB1 CHST3 PJVK LYZ NDUFS2 CP FAM161A RFXAP BTK ZNF335 WNK1 BLMH PMS2 ANTXR2 PLCB4 VANGL1 MYOM1 NRAS ALG6 APOB BEST1 ATM ADAMTSL2 WDR19 MMP3 ATP13A2 SPART CLDN19 GLI3 LAMC2 FBLN1 MMAB MAPK10 TYR MET HERC2 HMCN1 IBA57 SNAP29 IQCB1 HIBCH C4BPB TAS2R38 LEPR NODAL NRXN1 ACR MRPL4 DNAI2 PEX26 PTPRQ ATP1A3 EPCAM UBA1 DMD CACNB4 NTRK1 FLNB CYP4V2 DMPK EIF4G1 LRP8 XRCC1 CTAGE6 IFNL3 ETFDH ABCA4 FSHR ABCC2 TMPRSS6 BIN1 ACADS ADGRE2 SLC12A3 SLC25A38 TGFBR1 ATP7B WHRN ANLN GFI1 DAG1 H6PD CACNA1H ZEB2 ALG8 DNAJB6 SPTBN2 SAA1 PEX5 MED12 MTMR2 HGD CD19 SCARF2 D2HGDH UROS HSD17B3 CYP2D6 PHKA2 SLC22A12 TTN PALLD TSC1 CCM2 GLMN PIEZO1 ADNP MYO7A MMP9 NGF FSHB ECH1 ITGA9 PPT1 SACS FLNC NAGA ABCC8 ODAD2 TLR4 CEP41 SPEN DNAJC19 TMEM127 SPAST SCN4A HPS4 ATG16L1 TJP2 POU3F4 ARL6 ALG2 TACSTD2 SH2D1A KRT5 HGF SF3B4 ARSA CFI FYCO1 PLOD2 AUH GALNS VPS13A COL1A1 ROM1 ADRB1 SIX5 MYBPC1 CLN5 RBM20 CACNA2D4 ABCG8 CLCN2 MYH9 KCNA5 SPTA1 ABCD1 KCTD7 UQCC3 MYPN SETBP1 SCNN1G MTR DRC2 BCLAF1 TRPM6 KCTD17 LYST GLRB FKRP KCNQ2 TCF4 MPL MMADHC UMPS DNMT3B LRIT3 PCARE PTH1R TRIM37 AKR1D1 FECH NEB EGF MTTP PEX10 USH1C SCN10A CDKN1B CNTN2 AK5 MUC5B NFU1 DBT SLC34A3 ETFB PRG4 ANKRD26 CBS MUC6 TGM6 KCNB1 LDHA ACVR1 EPHX1 AGRN MYLK TRPC6 ZNF423 CD2AP TPO ADGRG1 DSG2 EVC2 HPS1 SFTPA2 VWF MSH2 ANKRD1 TXNRD2 SLC17A8 BRCA2 MYBPC3 CFH BPI CCDC78 FREM2 ACE CUBN PDHB TACR3 DLAT LOXHD1 SFTPD AMPD3 IFIH1 PKD1 JAG1 SERPINE1 CTCF PTH DNAH11 GPR179 CIITA TUBGCP6 ABCA12 SALL4 MYO1A BARD1 CRYBB3 CLRN1 SLCO1B1 TPP1 CYP24A1 GBE1 DHDDS ANKRD11 MPZ KCNJ2 PUS1 DIP2B YARS1 SLC6A4 CLDN16 RPS19 RAB33B CCP110 BMP2 ARMS2 WWOX AGL ELN MMP20 INVS STK36 DCN LHX3 KCNE3 LRSAM1 FUBP1 CASR PQBP1 SI DPM2 EVI5 UMOD PFKL IL17RA COL6A3 B4GALNT1 FPR1 STRADA CYBA OR2T5 PHGDH HNF1B CDH13 RNASEL SCN11A CNGB1 COL4A4 ALG9 AQP7 MFF C2CD3 SLC29A3 XYLT2 GPD1L LIPA SCN8A PSEN2 F2 DNAH7 GJB3 LRPPRC PIEZO2 COL4A2 PCNT SLC7A9 BCOR RAG2 NLGN4X NOBOX FAT4 DBH F7 COL2A1 GSDME NME8 PRSS12 COL6A5 TBX4 SLC2A10 GJA3 MBD5 GAN MECP2 TCTN3 IL1RAPL1 MAN1B1 KIF1A FIGLA ALX4 PRPF6 PCSK9 ROR2 LMX1B RET LAMC3 OTOGL SHROOM3 BCKDHA PYGM ABCB6 ABCC6 PSAP APOA5 PARS2 USF1 ABAT IRAK4 GUSB CPOX MAP2K3 GNAT1 GLIS3 CNTNAP2 XPC EDARADD DNAAF1 ATXN7 MAFB FAAH DOK7 PPOX ALMS1 LPIN2 CASQ2 APOA2 DYNC2H1 TBX3 COL7A1 PCK1 MUTYH LEP HSPG2 AMHR2 CLIC2 TOR1A KCNE1 COL4A1 HPGD MCEE SMCHD1 SPATC1L LDB3 MYLK2 MR1 MC2R TRAP1 TRIOBP GGCX CCDC39 RYR2 C1GALT1C1 KCNA1 CASP8 BBS9 PAH GALNT3 RTN2 HPS3 GORAB ETHE1 GJB6 KIF27 KRAS FRAS1 DCHS1 PRICKLE1 MITF RYR1 SUCLA2 ALPL WDR35 CA4 PRKAG2 PLA2G6 LRP4 COLQ RPGR EIF2AK3 ATP7A SLC6A5 BCAM RNF168 CNNM2 P2RX2 ZNF41 LCT KRTAP4-8 CDHR1 SLC25A22 TMPRSS3 OTC PKP1 F5 PTEN PNPLA2 OTOG THRB RAPSN CR2 CAV3 EVC ZNF469 ALS2 LEMD3 IGHMBP2 NPHS2 MYO3A AAAS COL6A1 DNAAF5 SFTPA1 TP63 DNAH14 PLEKHG5 SUMF1 RELN SFTPB

Column: 12885_2021_8370_MOESM16_ESM.xlsx-Sheet1-Unnamed_118
Caption: yielded 779 potential INDELs, of which 39 were categorized as frameshift INDELs (Supplemental Table **13**)  Additional file 16: Supplemental Table 13. INDELs Annotations
Genes (200): KRIT1 HOXD13 RPGR SALL4 TBX19 COL6A2 SEPSECS CUL4B SLC25A20 MTR KARS1 RAG1 NEXN NOD2 PTCH1 APOL4 EOMES MMAB NEDD4 SPTA1 GPSM2 PNPT1 EGFR TSC1 TTN GPC3 HSPH1 QDPR CBS FASLG SLC22A12 OR1B1 MMP1 TMC1 MAFB PNPLA2 CACNA1C TPP1 PTEN KIF1B MAT1A PLEKHG5 SOST IQCB1 CNOT1 PLEKHM2 APC TGFB2 LAMP2 ACVR2B LHX3 AIPL1 DLX3 ROR2 IGF1 LIN7A USH2A BRWD3 NEB POLE RAI1 UMPS SHROOM4 HERC2 JAG1 TFAP2B CNTNAP2 CDC73 EGLN1 CTSC SEC63 DICER1 PTH1R SALL1 TPM2 PAX4 SH2D1A ESCO2 TP63 CLRN1 GLI2 EP300 ADAMTS10 KRT83 TMIE CYP4B1 IFNG SYNJ1 COL3A1 NF1 FGF9 ABCC9 RB1 LITAF NRXN1 EPS8 TGIF1 GAN TCF4 NLRP3 TRAPPC11 CASQ2 ANKRD26 ZNF480 CYP1B1 SUMF1 RDX ZEB2 CYP4V2 KIF21A SH3TC2 LBR RELN GIGYF2 HLCS RETREG1 DIAPH1 TMPRSS3 SOX9 IGF1R KMT2D KCNJ11 ZNF233 KRAS PAX3 CYP2F1 MTAP GSR CLCN5 RPIA REEP1 TRIM37 DARS2 MECP2 CLDN16 TOPORS FOXP1 CREBBP TBX4 NPC1 OTC DARS1 XIAP ENAH PMS2 COG6 DNMT3B MTFMT SKIC3 SLC52A3 MSH6 BMPR2 STX11 KMT2C VANGL1 LRP2 EPG5 OPA3 HPS4 PKD2 MYH6 CYP24A1 TRIOBP ASCL1 KCNA1 KDM6A RUNX2 SYNE1 GLMN PIGN CLN6 SIX1 ALMS1 MIP ATM EHMT1 PDZD7 COL1A1 CHIT1 FGA PIEZO1 TPI1 CACNA2D1 SPRED1 APTX ACAD9 BARD1 ASB10 NEBL ZIC2 DSPP VPS13A GLI3 SLCO1B3 OR51F1 MYH9 SRCAP PDE6B BTK TMEM165

Column: 12885_2021_8370_MOESM11_ESM.xlsx-Sheet1-Unnamed_13
Caption: the mutations with functional annotations and pathogenicity scores is shown in (Supplementary Tables 7, **8**)  Additional file 11: Supplemental Table 8. INDELs Annotation - SNUC samples
Genes (106): DMXL1 GIPC1 GNL3 SSX3 PLCL1 TNK2 NOTCH2 ABCD3 GRIN3B TCAIM TBCD TRIM48 KAT2A PABPC3 ZNF626 PARK7 HTT TMEM236 BCL9L SCAI C10orf71 ACTN1 RB1CC1 NIPA1 SUPV3L1 LDLRAD4 ANKRD36C TPM2 CDKAL1 RAB40A VEGFB GNAS NUP153 BCR OLFM3 LIMCH1 MEMO1 CCDC50 MUC6 RPS21 CNNM1 RNGTT FOXP1 OTC AK2 NFIA ZFC3H1 GCSH ACSF3 RBMX TULP3 USP22 COG5 UBXN4 GFM1 RFC5 CHD6 SLAIN2 WDR33 KRTAP9-1 VPS50 PDE4DIP GRIK2 HORMAD1 ERICH6B STIM2 RAD23A ZFYVE19 EXO1 PLS3 PDCD4 ADK TTC13 RHOQ RTKN2 IFNAR2 SLCO1B3 SF3A2 PDIA3 NKAPL KIAA1143 PPP1R12A SEZ6L SWT1 KDM5C PEX5L TSHZ3 ARPC3 MYRFL NUDT11 RIGI ETFDH CCL4L2 ZNF148 ANKRD28 GNAI2 EPS8 LRP12 ABHD17A GRIK1 CHMP2B EYS IL32 ANKRD30B CNOT10 PRR23D2

Column: 12885_2021_8370_MOESM17_ESM.xlsx-final-list_candidate-fusion-gen-Supplemental_Table_14_Gene_Fusion_Data
Caption: variety of known oncogenes and previously described fusion genes from other cancers (Supplemental Table **14**)  Additional file 17: Supplemental Table 14. Gene Fusion Data
Genes (69): CYRIB IPPK CNOT1 ADGRG1 HUWE1 STT3A IDS EVI5 RNF213 IPO7 DST TMSB4X YWHAZ CTSB PXDN U2SURP ABL2 UTP4 MEAK7 NHSL3 USP34 DAG1 MVP S100A9 LAMB3 HP1BP3 CAPN1 GIPC1 TBL1XR1 SMG1 ANXA2 SLC31A1 PGAP3 LGMN AKR1C1 TKT THRA FASN ACACA ARHGAP23 TEAD3 NQO1 EIF2AK1 SRSF3 DIP2B FN1 ACTB FDPS FTH1 CALU SRPK1 TUBB PGS1 KRT8 HMGA1 MCM4 FANCI MYH9 ERBB2 NUFIP2 TFRC NSF HNRNPU CYP24A1 PDIA6 SCNN1A CHD1 PSMD3 CPNE3

Column: 12885_2021_8370_MOESM17_ESM.xlsx-final-list_candidate-fusion-gen-Unnamed_1
Caption: variety of known oncogenes and previously described fusion genes from other cancers (Supplemental Table **14**)  Additional file 17: Supplemental Table 14. Gene Fusion Data
Genes (48): CEL TFRC UBE2Z TKT AKR1C1 NUDT3 AHNAK KRT8 PTK2 NQO1 SRCIN1 RPL15 RPS10-NUDT3 GRB7 NDUFA11 RPL10 SAMD4B ACTG1 SRPK1 USP34 SCD KRT18 FLOT1 ATP5F1B CALM1 GTF2I AKR1C3 RPL35A CPD TNFRSF1A TGOLN2 APLP2 HEG1 ZNF484 TUBB DDR1 PDIA3 ACTB ERBB2 PSMD3 PGK1 COTL1 MED24 FN1 MYH9 YWHAZ NPIPB5 ANXA1

Column: 12885_2021_8370_MOESM17_ESM.xlsx-final-list_candidate-fusion-gen-Unnamed_10
Caption: variety of known oncogenes and previously described fusion genes from other cancers (Supplemental Table **14**)  Additional file 17: Supplemental Table 14. Gene Fusion Data
Genes (70): ADGRG1 FDPS IPPK SCNN1A PDIA6 USP34 STT3A ARHGAP23 AKR1C1 TKT ACACA TBL1XR1 IDS CPNE3 UTP4 THRA CTSB NSF NUFIP2 HP1BP3 FN1 CNOT1 ABL2 ERBB2 HMGA1 IPO7 MCM4 HUWE1 GIPC1 PXDN MVP RNF213 CHD1 HNRNPU LAMB3 SRSF3 TFRC ANXA2 SLC31A1 TUBB TMSB4X FASN CYP24A1 DIP2B SMG1 ACTB MYH9 CAPN1 PGS1 KRT8 U2SURP ILRUN TEAD3 MEAK7 FTH1 LGMN EIF2AK1 S100A9 DST YWHAZ NQO1 EVI5 CALU CYRIB NHSL3 PSMD3 PGAP3 DAG1 SRPK1 FANCI

Column: 12885_2021_8370_MOESM17_ESM.xlsx-final-list_candidate-fusion-gen-Unnamed_11
Caption: variety of known oncogenes and previously described fusion genes from other cancers (Supplemental Table **14**)  Additional file 17: Supplemental Table 14. Gene Fusion Data
Genes (51): ZNF484 CALM1 ACTG1 TUBB MYH9 APLP2 RPL15 ILRUN NPIPB5 RPL35A FN1 TGOLN2 TKT PGK1 SCD COTL1 AKR1C1 NQO1 GRB7 HEG1 PSMD3 UBE2Z ANXA1 PDIA3 TNFRSF1A AKR1C3 TFRC CEL MED24 SRPK1 CPD USP34 RAB5IF KRT8 NUDT3 FLOT1 SRCIN1 YWHAZ KRT18 GTF2I ERBB2 RPS10-NUDT3 ATP5F1B HAPSTR1 DDR1 RPL10 NDUFA11 ACTB PTK2 AHNAK SAMD4B

Column: 12885_2021_8370_MOESM7_ESM.docx-0-Supplemental_Table_4_Primer_Sequences
Caption: QuantStudio5 (Applied Biosystems, Foster City CA). Targets included SRPK1, PGAP3-SPRK1 fusion, GAPDH, HSDL2, CCND1, FOXO**4**  Additional file 7: Supplemental Table 4. Primer Sequences
Genes (7): CCND1 HSDL2 FOXO4 GAPDH RPL19 SRPK1 NAGK

Column: 12885_2021_8370_MOESM12_ESM.xlsx-Sheet1-Unnamed_9
Caption: mutations with functional annotations and pathogenicity scores is shown in (Supplementary Tables 7, 8, **9**)  Additional file 12: Supplemental Table 9. VEST
Genes (166): PGM2 MUC3A ALDH1L1 RUBCN CR1 COL6A1 BTNL3 CDY1B PABPC3 USF3 LRP1 BSN PAQR6 KRT36 KHDC3L PCDHB15 PIEZO1 RPL12 EGLN3 RAD54B CLCC1 ALK ZNF572 ABHD3 DDX55 SMARCAL1 PCDHGB2 USP17L12 FBXO16 SLC4A5 WHRN CFAP46 PRKACB BBC3 HINFP IDH2 RBMX PSTPIP1 OTUD6A PLCH1 OR2T34 KIF12 SPAG6 NELL2 COPS5 RASSF7 TAS2R46 WDSUB1 PTPRS USP17L3 KIFC3 USP17L29 FBXW7 SYTL1 PTPRN NAF1 CAPN5 ROR2 DDX20 N4BP2L2 RYR1 TCHHL1 CYP2A7 ALOX15 DAZAP2 NLRP12 ABCA10 MUC4 TNXB DMBT1 INF2 EFHD1 IL19 FPGT RGS7BP TARDBP DENND1B OR2T3 PIK3CG CEP164 HNRNPA2B1 SLC41A2 ITPRID1 ATAD3B ZNF469 ZNF544 ATP2B4 HPS1 MCM9 CHFR PHRF1 C1QTNF9B KRT79 LRRC34 USP17L26 ANK1 MAGEL2 RAB40A SIMC1 PTPN13 MYADM CTNND2 KRTAP4-12 OR51L1 FILIP1 PABPC1 TRIP12 CYTIP TBL1Y MDH1B FMN2 CSPG4 LY9 MAST2 SEC16B CACNA1E DNTTIP2 RFX1 GOT1 ANAPC7 USP17L13 SNX29 BRIX1 TAS2R16 CACNA1B P3H2 PLXNB2 CDH2 LOXL4 CAPN7 RNF10 DCAF8L1 SLC25A24 NSUN5 DEDD2 ZNF717 NKAIN1 BRWD3 SMYD1 KMT2A FAT3 CALCOCO2 REEP5 RAB40AL MID1 OR5W2 TP53 CTBP2 CNTNAP3 EHF CLUH CLDN17 WDR33 VCY1B KIAA0825 CHKA GOLGA6B PRB4 SETD1B SHISA9 PCDHA3 WDR27 TTLL10 GPR158 SLC6A11 HPSE2

Column: 12885_2021_8370_MOESM12_ESM.xlsx-Sheet1-Unnamed_44
Caption: mutations with functional annotations and pathogenicity scores is shown in (Supplementary Tables 7, 8, **9**)  Additional file 12: Supplemental Table 9. VEST
Genes (47): NKAIN1 CR1 MUC4 SMYD1 REEP5 CTBP2 CLCC1 PRR4 RAD54B TARDBP PRKACB IDH2 HPS1 BBC3 DENND1B FBXO16 LRRC34 PCDHA1 USF3 HPSE2 LRSAM1 DAZAP2 LMNTD2 DNTTIP2 DMBT1 MAP3K6 FPGT-TNNI3K PCDHGA1 DDX55 KIFC3 EFHD1 INF2 PAQR6 ABHD3 CYP2A6 CTNND2 SIMC1 ZNF717 C1QTNF9B ZNF544 PLXNB2 NLRP12 DDX20 EHF USP17L15 PRB4 CAPN5
